Paper: PMC4935452
Source: Rummagene, which extracts columns of genes from supplementary tables. Genes are given as human symbols even where the study used another organism, and not in the table's order.

Column: ijmm-38-02-0457.nxml--Gene
Caption: a fluorescent temperature cycler (C1000 Thermal Cycler; Bio-Rad). The primers sequences are listed in **Table I**  RT-qPCR primer sequencesHNF1βHNF6TATFOXA1CK19AFPALBARG1CYP1A1CYP1A2
Genes (9): AFP ALB ARG1 CYP1A1 CYP1A2 FOXA1 KRT19 ONECUT1 TAT
